Gene lists read by software from the paper's tables and supplementary files (Rummagene). Names were converted to human gene symbols, whatever the organism studied; row order is not kept.

Genes (53): LDLR, TNS1, ADRA1B, RAF1, TFRC, PRKCG, PTK2, DAB2, KRAS, HIP1R, ITSN1, SOS1, DOK1, PRKCZ, FGFR1, PRKCE, BCAR1, TNS3, LDLRAP1, PIK3C2A, YWHAE, PLCG2, EPS15L1, ADRB2, LPAR1, NUMB, ACTN1, CLTA, PRKCD, PIK3R1, MAP3K1, AAK1, EPS15, FLOT1, TNS2, DNM2, ARRB2, PAK4, GRB2, HRAS, SRC, AKAP12, MAPK1, CBL, CAV1, EGFR, PLCG1, PRKCB, GAB1, EPS8, BRAF, TGFBR1, ERBB2
Column: mbc-35-ar138-s001.pdf-0-HUGO_human_gene_symbol

Paper: PMC11617105
